Paper: PMC12824000
Source: Rummagene, which extracts columns of genes from supplementary tables. Genes are given as human symbols even where the study used another organism, and not in the table's order.

Column: DataSheet1.docx-0-Top-informative_nuclear_genes
Genes (32): ABHD11 APTX CENPA CYB5R5 EMC3 EXOSC7 FIBP FKBP3 GCLM GKN1 GPM6A GPS2 GTF2H3 HCCS KLF7 LPGAT1 LRRC2 MBIP MNAT1 MRPL28 NEK7 NTPCR NUDT5 POPDC1 RAD1 SDHB SEC22C SETD7 SHFL SNUPN TRAPPC4 YBX1
